Gene lists read by software from the paper's tables and supplementary files (Rummagene). Names were converted to human gene symbols, whatever the organism studied; row order is not kept.

Genes (375): TLCD3A, RRS1, RBM22, UBE2E2, PTX3, TMEM267, MCM3, EIF5A2, CENPV, NPM3, SEH1L, POLH, FOSL1, MALSU1, ERCC6L, PTGER2, AJUBA, LAYN, ACAT2, NUP188, SUV39H2, TIMM10, PSMC3IP, CCNA2, NMT2, NUCLEOLIN, PPME1, DIAPH3, NUP88, TMEM209, UBR4, TMEM200B, POLR1C, ABHD10, RUVBL2, NUP85, SEPTIN11, MUTYH, PRMT1, IQGAP3, PKN3, ZWILCH, RPUSD2, LMNB2, MAGOHB, KIF18B, TENT5B, MRPL21, CTNNAL1, RAB11FIP1, MTA2, MTFP1, RRM2, BTBD10, METTL8, CKAP2L, CSKMT, THG1L, METTL13, LIMA1, CILK1, SERTAD2, KNTC1, DPH5, C4BPB, TEAD4, KIF14, BANF1, NFKB1, HAUS4, CEP55, SART3, NAA15, NOC3L, GADD45GIP1, TSEN2, ASB1, CDCA5, TRIM14, DDX46, KLHDC4, SLC1A5, TNFRSF12A, MTPAP, CSE1L, KIF23, ANKRD33B, DDAH1, SMC3, COL12A1, PRELID3A, PLAU, FAM89A, CNOT9, GLTP, CUTC, MRPL52, USP43, CCDC137, WSB2, CCN2, SSR3, RPF2, TBCE, SLC41A1, KATNB1, F3, E2F3, HYI, HSPA14, ANKRD1, WWC2, LRRC8C, JADE1, EIF4EBP1, FST, UCK2, TRDMT1, DDX56, HSPA9, SNRPF, ITGB2, GADD45B, PRPF4, PSRC1, RTN4IP1, DPH7, LSG1, RBM24, C9orf40, PRORP, SNAI2, ARSJ, METAP2, CDCA4, MAP3K1, WDR74, MRPL9, RPL3, MYBL1, CENPF, CNIH1, HNRNPM, PHACTR1, DIS3L, ILF3, CEP57, TRIP6, RND3, PPIF, CMIP, TBC1D2, ANXA3, SF3B3, KIF2C, TUBB6, UTP15, MYC, NUF2, RABGEF1, PAK1IP1, TCP1, WTIP, PAWR, NXT1, ERLIN1, MCM7, PCID2, EIF3J, NAA25, NDUFAF8, CDC25A, TUBG1, PSMG1, DDX21, NAT10, CEP152, LARP4, GPATCH4, SOAT1, TAF5L, CCDC85C, CDC6, MIIP, BUB1B, GINS1, CDH4, YOD1, CYP20A1, MRPL18, ATAD2, TIMM8A, PHTF2, NOB1, RCC1, AFAP1L1, PTPN2, ETS2, PPRC1, DEK, PDCD5, LRIG3, CRY1, CHUK, DARS2, LZIC, ATG3, EFTUD2, TBC1D4, ASAP1, CYC1, POLA2, SLC35F3, PAXX, GEMIN4, ISG20L2, PTRH2, MATN2, RRP1B, MED30, MRM3, SLF1, LARP4B, USP44, NOL10, RBL1, GTPBP4, TOP2A, CRIM1, TTI1, TOE1, ADAMTS16, KNL1, SLC25A32, IL12A, CDCA8, SNAPC1, UBE2G2, AKAP12, IRAK1, MTG1, BCS1L, TROAP, GADD45A, TK1, CCDC15, PABPC4, RHEB, GJA1, SRSF3, UTP20, DTYMK, GNL2, EXOSC2, GRPEL1, CDC42EP3, B3GALNT2, SMTN, GNL3, TMEM201, MAD2L1BP, ZNF804A, THOC6, MRPL46, AFG2B, POC1A, CCN1, TIMELESS, SFXN4, PANK2, TBC1D31, NEMP1, MEST, PKP4, MED27, MRPL24, SAMD4A, DKK1, P3H2, XTBD1, AMOTL2, HBEGF, PNPT1, RPL27A, URB2, TCOF1, OXNAD1, DNAJA3, NEURL1B, ODC1, POLE3, XPO5, ZCCHC8, ETS1, SF3A3, THOC1, SRBD1, TRMT1, SNRPD2, NASP, NOP14, H3C2, USP36, BCAT1, SOCS2, AXL, FOXF2, HAT1, DNTTIP2, NUP50, NCBP2, MRRF, GPN3, CSPP1, KIF20B, IGFBP3, RPP40, PSTPIP2, CIP2A, MTHFD1, ADRB2, SERTAD4, RAD18, RCAN1, RALGPS2, EIF3D, FARSA, EDN1, NEDD4L, NOPCHAP1, MRE11, MRM2, MTRFR, TRMT5, LSM3, WWC1, UQCC3, BMAL2, HACD1, NEIL2, TUBB, TMEM106C, FJX1, FGF5, CENPL, ADAMTS6, SGO1, DKC1, SHMT2, TDP1, BOD1, SERPINE1, SRSF2, POLR1A, NUP93, CEP57L1, ZMYND19, AIMP2, ENC1, ZNHIT6, DUSP14, FLG, SRRD, BASP1, XPO6, TRA2B, NUDCD1, C1QBP, CEP290, AIRIM, CORO1C, ZPR1, EID2, PRMT5, SET
Column: supp_gad.315127.118_Supplemental_TableS1.xlsx-Sheet1-Unnamed_1
Caption: Supplemental Material

Genes (194): METTL13, ASB1, ASAP1, ZWILCH, SERTAD2, GADD45GIP1, BOD1, METTL8, AFAP1L1, CILK1, RPL3, MATN2, CEP57, CENPL, TUBB6, DPH5, SFXN4, GADD45B, WSB2, AJUBA, SNAI2, BASP1, TMEM200B, MTRFR, AKAP12, UBE2E2, SART3, RRP1B, WTIP, LIMA1, MYC, POLH, KLHDC4, THG1L, DIS3L, MRPL46, FOSL1, MTHFD1, GTPBP4, CTNNAL1, DARS2, ERLIN1, CCN2, NUDCD1, GEMIN4, MIIP, CEP290, HSPA9, PCID2, LARP4B, RRS1, NOC3L, NUP50, NAA15, PRMT5, PAK1IP1, SEH1L, PTRH2, SRRD, AIRIM, ABHD10, MRPL9, F3, EXOSC2, PTX3, TRMT1, MED30, MED27, RHEB, TEAD4, SLC25A32, ZNF804A, WWC1, CCN1, ANKRD33B, EIF5A2, SET, NOL10, IQGAP3, PANK2, PKP4, CRIM1, CUTC, RTN4IP1, MTG1, AXL, CYC1, USP36, ZPR1, PSMC3IP, TLCD3A, CSKMT, POLR1A, HNRNPM, ISG20L2, ATG3, TENT5B, RAB11FIP1, CSE1L, SNRPF, GINS1, COL12A1, RAD18, PDCD5, RABGEF1, NOB1, PRORP, PTGER2, CORO1C, AIMP2, TIMM10, HAUS4, SHMT2, EIF3J, GPATCH4, CDC42EP3, CDCA4, GNL2, SRBD1, DNAJA3, CMIP, NCBP2, NXT1, CCDC85C, BCAT1, PTPN2, BANF1, SF3B3, SRSF3, NUP85, KNL1, TCOF1, CNOT9, SSR3, SOAT1, RCC1, TOE1, DDAH1, NEDD4L, CSPP1, NEURL1B, DNTTIP2, UQCC3, LAYN, MAGOHB, UBR4, FOXF2, FST, NMT2, GRPEL1, RND3, GJA1, SNAPC1, HSPA14, MALSU1, ZNHIT6, SAMD4A, ATAD2, MRE11, IGFBP3, PPRC1, PPIF, PABPC4, PHTF2, TBC1D4, METAP2, SMC3, MRRF, LSG1, PAWR, SNRPD2, RBM22, MEST, NDUFAF8, GNL3, SEPTIN11, TRIM14, PKN3, AMOTL2, AFG2B, RPL27A, ILF3, SERPINE1, TRDMT1, ETS2, ZCCHC8, LRIG3, TUBB, SF3A3, EIF4EBP1, TRA2B, POLE3, PHACTR1, OXNAD1
Column: supp_gad.315127.118_Supplemental_TableS2.xlsx-Genes_upregulated_in_MCT-Unnamed_1
Caption: Supplemental Material

Paper: PMC6049514
